Source: Rummagene, which extracts columns of genes from supplementary tables. Genes are given as human symbols even where the study used another organism, and not in the table's order.

Genes (6): PTGES, TBXAS1, PTGDS, PTGES3, PTGIS, PTGES2
Column: pjab-93-703.nxml--Unnamed_0
Caption: Multiple PG terminal synthases have been identified (Table **1**)  Characteristics of multiple PG terminal synthasesPGESmPGES-2cPGESPGDSL-PGDSPGISTXS

Paper: PMC5743848
